Gene lists read by software from the paper's tables and supplementary files (Rummagene). Names were converted to human gene symbols, whatever the organism studied; row order is not kept.

Genes (10): C6, C12orf57, C5, C4A, PLAC8, C3, SUPT20H, C2, C7, C9
Column: pone.0254428.s001.docx-0-Index_code
Caption: (DOCX)  Click here for additional data file

Paper: PMC8386845
